Paper: PMC2809139
Gene lists read by software from the paper's tables and supplementary files (Rummagene). Names were converted to human gene symbols, whatever the organism studied; row order is not kept.

Column: v1.xml-Table_1-Disorder
Genes (5): MMAA, MMAB, MMACHC, MTR, MTRR

Column: v1.xml-Table_1-Geneinvolved
Genes (8): LMBRD1, MMAA, MMAB, MMACHC, MMADHC, MMUT, MTR, MTRR
